Source: Rummagene, which extracts columns of genes from supplementary tables. Genes are given as human symbols even where the study used another organism, and not in the table's order.

Genes (46): PRSS3, ERICH6B, MUC20, F13A1, CHD5, CEMIP2, ZC3H3, SCN9A, ATAD3B, MUC17, GPRIN1, MUC6, SREBF2, MAFA, RYR1, MID1, RUNX2, ANK1, MBD2, LCORL, CABLES1, C4orf17, PLD5, DGKI, MUC5B, KRTAP9-2, KMT2C, FADS6, OR4N2, PCYT2, MATN3, RETSAT, NALF1, MOB4, CHIT1, SH3YL1, MKRN1, OR10G9, ANKS1A, ARMCX4, TMEM14B, ATXN3, ABCA1, ALKBH8, UBXN11, RBMX
Column: sj-docx-1-sco-10.1177_2050313X241252371.docx-0-Gene

Genes (11): KRTAP9-2, CHD5, F13A1, DGKI, MUC17, MUC5B, RETSAT, RBMX, OR10G9, PCYT2, MATN3
Column: sj-docx-1-sco-10.1177_2050313X241252371.docx-1-Gene

Paper: PMC11129569
